Paper: PMC4077228
Source: Rummagene, which extracts columns of genes from supplementary tables. Genes are given as human symbols even where the study used another organism, and not in the table's order.

Column: 1752-0509-8-65-S3.docx-0-Gene_Name
Caption: Behrends et al. paper [29], 45 mediators were found in the network (Additional file **3**)  Additional file 3: Table S3List of 45 mediators (with their degree centrality related to dementia and autophagy [29] networks) found in the autophagy interaction network [29]. In bold are proteins that play a role as the articulation points in the human autophagy network  Click here for file
Genes (44): AMBRA1 ATG14 ATG16L1 ATG5 CALM1 CAMKK2 CLN3 CLTC CTNND1 DDA1 DDIT3 FLNA GABARAP GABARAPL1 GSK3B KBTBD7 MAP1B MAP1LC3C MAP3K5 MCM2 NEK9 NIPSNAP2 NRBF2 NSF PFKL PIK3C2A PRKAA1 PRKAA2 PRKAG1 PRKAG2 PSMC2 SH3GLB1 SQSTM1 STK11 TECPR1 TP53BP2 TRAF2 UVRAG WDR45 WIPI1 WIPI2 YWHAB YWHAE YWHAH

Column: 1752-0509-8-65.pdf-5-Disease_protein_1
Genes (11): APOE APP BLMH MAPT NOS3 PARK7 PSEN1 PSEN2 SNCA SORL1 TARDBP

Column: 1752-0509-8-65.pdf-5-Mediator_autophagy_1
Genes (24): ABL1 AKT1 AMBRA1 ATG16L1 ATG5 BAD BCL2 BCL2L1 CLN3 CTSD GABARAP MAP1LC3C MAPT PRKAA1 PRKAA2 PRKN PSEN1 SQSTM1 STK11 TECPR1 UVRAG WDR45 WIPI1 WIPI2
